Source: Rummagene, which extracts columns of genes from supplementary tables. Genes are given as human symbols even where the study used another organism, and not in the table's order.

Genes (11): IL10, IL6, CXCL13, IL5, MBTPS1, MMP9, ADAM15, CXCL1, CXCL10, CXCL2, CXCL9
Column: ijms-22-10615.nxml--Biomarker
Caption: The role and application of selected tick-borne encephalitis biomarkers are presented in **Table 1**  Applications of selected tick-borne encephalitis biomarkersTBEV-specific IgM and IgGλ free light chainsMMP-9ADAM15CXCL1CXCL2CXCL9CXCL10CXCL13CCL2, CCL7, CXCL12IL-6IL-10IL-5S1PHMGB-1TLR-2Tau protein

Paper: PMC8509006
